Paper: PMC10846394
Gene lists read by software from the paper's tables and supplementary files (Rummagene). Names were converted to human gene symbols, whatever the organism studied; row order is not kept.

Column: mmc1.docx-5-Name
Genes (8): ACOX2 CLIC2 CXCL8 EHHADH GPHN HAO1 SMLR1 THBD
